Paper: PMC7509191
Source: Rummagene, which extracts columns of genes from supplementary tables. Genes are given as human symbols even where the study used another organism, and not in the table's order.

Column: Table_11.XLSX-Correlation_of_hub_in_yellow-GENE; Table_11.XLSX-ANOVA_of_hub_genes_in_yellow-Unnamed_0; Table_11.XLSX-ROC_curve_of_hub_gene_in_yellow-Unnamed_0
Caption: to the Pearson’s correlation, ROC, and one-way ANOVA has been provided in Supplementary Tables S8–**S11.**  Click here for additional data file
Genes (13): ADGRG3, CEACAM3, CKAP4, CSF2RB, FCAR, IL1R2, MAPK14, MGAM, MMP25, MMP9, SIRPA, SLC2A3, SLCO4C1

Column: Table_7.XLSX-Red_module-Unnamed_0
Caption: MM, and intramodule connectivity values of each identified module are listed in Supplementary Tables S5–**S7.**  Click here for additional data file
Genes (148): ABCD2, ABLIM1, AGMAT, AK5, ANO9, APBA2, APBB1, AQP3, ARL4C, ATF7IP2, ATM, AXIN2, BCL11B, CAMK4, CARD11, CARMIL2, CCND2, CCR7, CD2, CD247, CD27, CD28, CD3D, CD3E, CD3G, CD40LG, CD5, CD6, CD8A, CD96, CDR2, CHMP7, CLEC2D, CNOT6L, CRTAM, DENND2D, DGKA, DHRS3, DIPK1A, DOCK10, DOCK9, DPP4, EEIG1, EPHA4, ETS1, FCMR, FHIT, FLT3LG, GALT, GATA3, GCNT4, GCSAM, GIMAP5, GPA33, GPR174, GRB10, ICOS, IFT38, IGF2BP1, IKZF2, IL7R, INPP4B, ITGB7, ITK, ITM2A, KLF12, KLHL3, LANCL1, LBH, LCK, LDLRAP1, LEF1, LEPROTL1, LRRN3, LY9, MAL, MAML2, MAN1C1, MLLT3, MTA3, MTERF4, MYC, NELL2, NIPAL3, NMT2, NOG, NOL11, NOP58, NPAT, OCIAD2, OSCAR, OXCT1, OXNAD1, PCED1B, PCMTD2, PDCD4, PIK3AP1, PIK3IP1, PKIA, PLCG1, PLEKHA1, PLXDC1, PRKACB, PRKCD, PRKCH, PRKCQ, PTPN4, RASGRP1, RCAN3, RETREG1, RHOH, RNF125, S1PR1, SAMD3, SATB1, SCML4, SH2D1A, SIDT1, SIRPG, SKAP1, SLAIN1, SLC16A10, SLC36A1, SLC38A1, SLC7A6, SLFN5, SPOCK2, ST6GAL1, STK17A, TC2N, TCF7, TESPA1, THEMIS, TMEM204, TMEM243, TMEM263, TNFRSF25, TRABD2A, TRAT1, TRIB2, TRPM2, TXK, UBASH3A, VDR, VSIG1, WIPI1, ZAP70, ZIK1

Column: Table_7.XLSX-Yellow_module-Unnamed_0
Caption: MM, and intramodule connectivity values of each identified module are listed in Supplementary Tables S5–**S7.**  Click here for additional data file
Genes (289): ABHD2, ABHD5, ACOX1, ACP1, ACSL1, ACSL4, ADGRE2, ADGRG3, ADM, AGTPBP1, ALOX5AP, ALPK1, ALPL, ANKS1A, ANXA3, APAF1, APMAP, AQP9, ARAP3, ARG1, ATIC, ATP9A, ATXN1, B3GNT5, B4GALT5, BASP1, BCL2A1, BCL6, BCORL1, BEST1, BMX, BST1, BTNL8, C1RL, C3orf62, C5AR1, C5AR2, CA4, CACNA1E, CCNJL, CD55, CD58, CDKL5, CEACAM1, CEACAM3, CEACAM4, CFLAR, CHST15, CKAP4, CLEC4E, CMPK1, CMTM1, CMTM2, CNTNAP3, CNTNAP3B, CPD, CR1, CREB5, CRISPLD2, CSF2RA, CSF2RB, CSF3R, CTBS, CXCL1, CXCR1, CXCR2, CYP4F3, CYSTM1, DAPK2, DDX18, DENND3, DGAT2, DNAJC3, DOCK4, DOCK5, DSC2, DYSF, ECE1, EIF4B, ENTPD7, EPHB4, ETS2, EXOC6, F5, FAM53C, FBXL13, FCAR, FCGR2A, FCGR3B, FFAR2, FGD4, FHIP2A, FLOT1, FLOT2, FNDC3B, FOSL2, FPR1, FPR2, GAB2, GALNT14, GAS7, GCA, GK, GLT1D1, GPR141, GPR84, GYG1, HCAR2, HCAR3, HIP1, HLX, HMCES, HRH2, HSP90AB1, HSPA6, HYCC2, IGF2R, IL18R1, IL1R1, IL1R2, IL1RAP, IRAK3, ITGAX, ITPRIP, JAML, KCNE1, KCNJ15, KCNJ2, KDM6B, KIF1B, KLHL2, KREMEN1, KRT23, LIMK2, LIN7A, LITAF, LMTK1, LPCAT2, LPGAT1, LPXN, LRG1, LRRC4, LYN, MAK, MANSC1, MAP2K6, MAPK14, MBOAT2, MBOAT7, MCEMP1, MCTP2, MCUB, MGAM, MKNK1, MMP25, MMP9, MPZL3, MSL1, MSRA, MTARC1, MTHFS, MXD1, MYO10, N4BP1, NABP1, NAMPT, NCF4, NDEL1, NFIL3, NHSL2, NIBAN1, NLRC4, NLRP12, NME8, NQO2, NR6A1, NRBF2, NSUN7, NTNG2, NUMB, ORM1, OSM, OXER1, PADI2, PARP1, PDLIM7, PEAK3, PFKFB2, PFKFB3, PFKFB4, PHC2, PHF21A, PHTF1, PIP4P2, PLB1, PLD1, PLEKHG3, PLXNC1, PMPCB, POLR1E, PPP1R3B, PPP4R1, PRDM5, PROK2, PTPRE, PXN, PYGL, QPCT, RAB11FIP1, RASGRP4, RBM47, REPS2, RFX2, RGL4, RILPL1, RNF144B, RNF149, RNF19B, RNF24, ROPN1L, RRAGD, RTN3, S100P, SAMSN1, SFXN5, SIGLEC5, SIGLEC9, SIPA1L2, SIRPA, SIRPD, SIT1, SLC11A1, SLC22A1, SLC25A44, SLC26A8, SLC2A14, SLC2A3, SLC37A3, SLC45A4, SLC6A6, SLC9A1, SLC9A8, SLC9D1, SLCO3A1, SLCO4C1, SOD2, SOS2, SRGN, SRPK1, SRSF7, ST3GAL4, ST6GALNAC2, STEAP4, STX3, SULT1B1, SUSD6, SVIL, TBC1D8, TECPR2, TGFA, THBD, TIMP2, TLE3, TLR5, TLR8, TMEM154, TMEM88, TNFAIP6, TNFRSF10C, TNFRSF9, TP53I11, TPM3, TREML2, TRIB1, TRIM25, TRPM6, UBN1, UBXN2B, USB1, USP32, VNN2, WDFY3, WDR74, WSB1, XPO6, YIPF1, ZDHHC18, ZNF438, ZNF516

Column: Table_10.XLSX-Correlation_of_hub_in_red-GENE; Table_10.XLSX-ANOVA_test_of_hub_genes_in_red-Unnamed_0; Table_10.XLSX-ROC_curve_of_hub_genes_in_red-Unnamed_0
Caption: Click here for additional data file
Genes (21): CCR7, CD2, CD27, CD28, CD3D, CD3E, CD3G, CD5, CD6, ETS1, GATA3, ICOS, IL7R, ITK, LEF1, LY9, PLCG1, RASGRP1, SH2D1A, SKAP1, TRAT1

Column: Table_1.XLSX-Sheet1-Gene_name
Caption: levels of the hub genes. Primer sequences for related hub genes are listed in **Supplementary Table S1**  Click here for additional data file
Genes (10): CEACAM3, CKAP4, CSF2RB, GAPDH, MAPK14, MMP25, MMP9, SIRPA, SLC2A3, SLCO4C1

Column: Table_1.XLSX-Sheet1-Gene_name_1
Caption: levels of the hub genes. Primer sequences for related hub genes are listed in **Supplementary Table S1**  Click here for additional data file
Genes (9): CD3E, CD3G, CD6, ICOS, IL7R, ITK, LEF1, RASGRP1, SKAP1
